Paper: PMC12179143
Source: Rummagene, which extracts columns of genes from supplementary tables. Genes are given as human symbols even where the study used another organism, and not in the table's order.

Column: Table1.docx-0-Analyte
Genes (5): IFNG, IL10, IL4, TNF, IL6
